Paper: PMC8036964
Source: Rummagene, which extracts columns of genes from supplementary tables. Genes are given as human symbols even where the study used another organism, and not in the table's order.

Column: ijms-22-03612.nxml--Gene_Symbol
Caption: results of molecular docking of corynoxine and corynantheine to core targets are shown in **Table 4**  Molecular docking of core targets with corynoxine and corynantheineCCR5MMP3CCND1NTRK2GRIN2BCHRM2CDK5MMP2GSK3B
Genes (90): DRD3 LRRK2 CASP1 PDGFRB FGFR1 GABRA5 HTR7 MME NCSTN MMP3 NTRK1 ERG ERBB2 HTR4 DRD4 CCR2 MMP9 DYRK1A ADAM17 APH1B CXCR2 NOS3 P2RX7 CCR3 SLC18A2 BCHE CSF1R ADRA2C ECE1 DRD1 NOS2 ABL1 PSENEN HIF1A PARP1 PLA2G7 PDE4D MTOR IGF1R DRD2 SSTR3 MET CHRNA4 ADRB2 NTRK3 MERTK BRD4 HTR2A CHRM2 PTGS2 CHRM3 SSTR2 CAPN1 CCR5 CASP3 HSD11B1 GRIN2B SLC6A4 HTR6 AKT1 SSTR5 PDE8B NTRK2 MAOA MMP2 ACHE PSEN1 LCK INSR BACE1 GHRL KIT CCND1 EIF2AK3 FGFR3 HTR1A ALOX5 GSK3B CDK1 HTR2C CHRNB2 MAPK10 SLC6A3 KIF11 NQO2 FYN CDK5 CYP2D6 PSEN2 NOS1

Column: ijms-22-03612.nxml--Target
Genes (9): CHRM2 CCND1 MMP2 NTRK2 MMP3 CDK5 CCR5 GRIN2B GSK3B
